Paper: PMC3469210
Source: Rummagene, which extracts columns of genes from supplementary tables. Genes are given as human symbols even where the study used another organism, and not in the table's order.

Column: JBB2012-535361.nxml--Cytokine
Caption: 0.001 (Table 2). Further, the detailed cytokines changes were analyzed along with RA progression (**Table 3**)  Th cell-related cytokine changes of RA patients with different DAS28 scoresTGF-βIL-17AIFN-γTNF-αIL-10IL-6IL-4IL-2
Genes (5): IL10 IL17A IL2 IL4 IL6
